Gene lists read by software from the paper's tables and supplementary files (Rummagene). Names were converted to human gene symbols, whatever the organism studied; row order is not kept.

Genes (48): VDAC1, LYST, ORMDL3, MYNN, SYNGR1, CLIC1, SPRED2, PTPN22, CD226, SNRPC, UBE2B, MIEN1, PTPRC, NADSYN1, FCGR2A, PCNX3, ITGAM, DEF6, BLTP3A, UBE2L3, ZNF76, SCAMP5, PPP2CA, TCF7, JADE2, GRB7, ILRUN, CD9, ZPBP2, RSBN1, CDKL3, PLD2, SCUBE3, XTBD1, IKZF2, LRRC34, GSDMB, CCL22, DHCR7, SIGLEC6, IKZF3, C5orf15, ACTRT3, SKP1, CX3CL1, CLEC16A, ERBB2, BLK
Column: 13075_2016_1169_MOESM1_ESM.docx-0-SLC15A4

Genes (46): SLC44A4, CFB, NEU1, RNF5, ATXN2, HSPA1A, EGFL8, TNXB, YDJC, LSM2, AGPAT1, C4B, WHR1, FKBPL, C4A, VARS1, AGER, WDFY4, STAT4, CYP21A2, PPCDC, IL10, IRF5, SH2B3, GPSM3, HSPA1B, ATF6B, PRRT1, PPT2, NOTCH4, MSH5, HSPA1L, TNPO3, ARID5B, JAZF1, TNIP1, EHMT2, DXO, BANK1, NELFE, ZBTB12, PBX2, SAPCD1, C2, TNFAIP3, SKIC2
Column: 13075_2016_1169_MOESM1_ESM.docx-0-VWA7

Paper: PMC5134118
